Paper: PMC10791859
Source: Rummagene, which extracts columns of genes from supplementary tables. Genes are given as human symbols even where the study used another organism, and not in the table's order.

Column: DataSheet_1.pdf-0-Unnamed_0
Genes (503): AACS, ACACA, ACADVL, ACD, ACLY, ACSL3, ACTL6A, ADHFE1, ADISSP, AFP, AGPS, ALDH18A1, ALG3, AMD1, AMMECR1, ANP32B, ANP32E, APBB3, APOBEC3B, ARFGAP3, ARL4A, ARPC3, ARPC4, ARPC5L, ASF1B, ASPM, ASRGL1, ATAD2, ATP2B1, AURKA, AURKB, B3GAT3, BAIAP2, BAK1, BARD1, BCLAF1, BIRC5, BLM, BLMH, BTBD3, BUB1B, BUB3, C1GALT1, CA12, CALU, CBR4, CBX1, CCNA2, CCNB1, CCNB2, CCNE1, CCNE2, CCT2, CCT4, CCT5, CD2AP, CDC123, CDC20, CDC25B, CDC42, CDC6, CDC7, CDCA3, CDCA4, CDCA8, CDK4, CDKN2C, CDKN3, CDT1, CDV3, CENPA, CENPE, CENPF, CENPM, CENPU, CEP55, CERS6, CHAF1B, CHCHD3, CHEK1, CHML, CHMP2B, CHORDC1, CKAP2, CKAP4, CKLF, CKS2, CLGN, CLTA, CNGB3, CNOT6, COCH, COLEC10, COMMD8, COPS3, CPD, CPNE1, CRHBP, CS, CSAD, CSE1L, CSNK2A1, CTNNAL1, CUL4B, CYREN, DARS2, DAZAP1, DBF4, DBI, DCLRE1C, DDAH2, DDOST, DEGS1, DEK, DENR, DHX9, DKC1, DLG5, DNAAF5, DNAJC9, DNASE1L3, DNM1L, DNMT1, DSN1, DTL, DUSP9, E2F1, E2F8, ECT2, EEF1E1, ENAH, ENO1, ERP29, ESF1, ESPL1, EXO1, EXOSC10, EZH2, FABP4, FADS1, FAIM, FAM216A, FANCG, FANCL, FBXO5, FCN3, FDFT1, FEN1, FKBP1A, FOXK2, FOXM1, FOXN1, FUS, G6PD, GABARAPL1, GADD45G, GAPDH, GFPT1, GID8, GINS1, GINS2, GLA, GMFB, GMNN, GMPS, GNA12, GNAZ, GNB1, GNL2, GNL3, GNPDA1, GNS, GOLT1B, GPSM2, GPX7, GTF2IRD1, GTPBP2, GTPBP4, GTSE1, H2AX, H2AZ1, H2AZ2, HAT1, HDAC1, HDAC2, HELLS, HGFAC, HGS, HMGA1, HMGB2, HMGN1, HMMR, HOMER1, HOXC8, HP1BP3, HS2ST1, HSP90AB1, HSP90B1, HSPA14, HSPA5, HSPD1, IARS1, IFT52, IGF2BP3, IGSF3, ILF3, IMPA2, IRAK1, ITPKA, JPT1, KCNMB3, KIF11, KIF14, KIF20A, KIF23, KIF2C, KIF4A, KIFC1, KLHL23, KNTC1, KPNB1, KRT10, LAGE3, LCAT, LGALSL, LIG1, LIMS2, LMNB1, LPO, LRPPRC, LRRC1, LRRC59, MAD2L1, MAGED2, MAGEF1, MAPK1, MAPK6, MAT2A, MAZ, MCM2, MCM3, MCM4, MCM5, MCM6, MCM7, MDK, MED28, MELK, MEP1A, MGAT4A, MKI67, MOGAT2, MPC1, MPPED1, MPV17, MRGBP, MRPL33, MRPL42, MSH2, MSH6, MYBL2, MYL6B, NABP2, NANS, NAP1L1, NCAPD2, NCAPG, NCAPG2, NCAPH, NCBP2, NDC1, NDRG1, NEB, NEIL1, NEK2, NET1, NHERF2, NME1, NMRK1, NOC2L, NONO, NPC1, NRAS, NRBP1, NSD2, NUDT1, NUDT15, NUP107, NUP155, NUP210, NUP37, NUP43, NUP85, NUP93, NUSAP1, NXT1, ODC1, OGG1, OIP5, P2RX4, P3H1, PAFAH1B3, PAICS, PAK2, PAQR4, PARD3, PBK, PCID2, PCLAF, PCNA, PDCD2, PDE2A, PDIA3, PDIA6, PDSS1, PEG10, PER1, PFDN4, PGK1, PHIP, PKMYT1, PLEKHA1, PLK1, PLXNC1, POGLUT2, POLD1, POLD3, POLE2, POLE3, POLR2G, PPARG, PPAT, PPIH, PPM1G, PRAME, PRC1, PRG2, PRIM1, PRKCI, PRKDC, PRR11, PSMD10, PSMD14, PSMD2, PSPH, PSRC1, PTP4A2, PTTG1, PUS1, PUS7, RAB15, RAB5C, RAB5IF, RACGAP1, RAD51AP1, RAD54B, RAD54L, RALA, RALY, RAN, RAP2A, RBBP8, RBCK1, RCN2, RECQL4, RFC2, RFC3, RFC4, RNASEH2A, RNF125, RNF34, RPIA, RPL39L, RRAGD, RRM1, RRM2, RSRC1, RTN3, RUVBL1, SAC3D1, SAE1, SCMH1, SEC31B, SERPINB1, SERPINI1, SF3A2, SF3A3, SFN, SGCE, SKP2, SLBP, SLC1A4, SLC25A5, SLC26A2, SLC28A1, SLC35E3, SLC36A1, SLC9D1, SMARCB1, SMARCC1, SMC2, SMC3, SMC4, SMS, SNRPA, SNRPA1, SNRPB, SNRPD1, SNRPF, SNX7, SOCS2, SOX12, SPAG5, SPATS2, SPDL1, SPSB3, SPTBN2, SREBF2, SRM, SSB, SSRP1, STIL, STIP1, STMN1, STT3A, SUB1, SUPT16H, SUZ12, SYNCRIP, TACC3, TAF12, TAF5, TAF9, TARS1, TBL1XR1, TDG, TFAM, TFDP1, TFRC, THOC2, TIPIN, TK1, TM6SF2, TMED2, TMED9, TMEM106C, TMEM97, TMPO, TOP2A, TOPBP1, TPD52L2, TPGS2, TPI1, TPX2, TREH, TRIB3, TRIM24, TRIM37, TRIP13, TROAP, TRPM8, TRPV1, TSPAN7, TTK, TUBB, TUBB4B, TUBG1, TWF1, TXLNA, TYMS, UBE2E3, UBL4A, UCK2, UFD1, UNG, UPF3B, UQCRH, USP1, USP2, UXS1, VAT1, VBP1, VIL1, VIPR1, VPS54, VRK1, WASF1, WDR6, WEE1, WNK1, WSB2, XPOT, YARS1, YBX1, YWHAH, YWHAQ, ZNF189, ZNF239, ZNF26, ZNF43, ZNHIT3, ZWILCH, ZWINT
